Paper: PMC12338811
Gene lists read by software from the paper's tables and supplementary files (Rummagene). Names were converted to human gene symbols, whatever the organism studied; row order is not kept.

Column: pone.0329321.s006.xlsx-TargetScanHuman_8_0-TargetScan8_0__miR-496_Human_predicted_targets
Genes (148): NOVA1 HNRNPA1 NOX5 RNF214 TNFRSF10D IGFBP7 CYP26B1 PSMD10 CPED1 ATXN1 CD86 MYT1L PRKCI ANO6 SDHC ATOSA LRIG2 TMCC1 NWD2 PIP5K1C PDE7A IRF2BP2 CHMP5 PGM2L1 GJC1 FLRT2 CLSPN SLC35A3 UBXN2A TMEM200A CTLA4 TMX4 IPO11 EIF2B2 SGIP1 ZNF652 ST6GALNAC5 UBFD1 DCTN3 PTPRB ANKIB1 VSIG1 NPAS3 COL6A6 ANKFY1 ARHGEF6 TMEFF2 CD2AP TMEM121B TRAF7 SRF TACC1 MEGF9 ATAD1 RFX3 RHPN2 PBX1 SETD9 GPRIN3 DCTN6 CAPRIN1 LIMCH1 PAPPA TGFBR2 RANBP9 KHNYN PTPRT SERAC1 ST8SIA3 THRB GATA6 TMEM245 KLF12 BET1L MBNL1 MGAT2 PAFAH2 MECP2 ARL2BP CSRNP3 FOSL2 POU5F1B TBC1D30 RIOX2 DSTYK PPP6C ZBTB10 AEBP2 GRAMD2B ZHX3 KLHL24 FOXN2 G3BP1 INSIG1 ITCH SEPHS1 MLLT6 WNT2B ATP2A2 RER1 MCM9 RORA TOM1L2 ZBTB37 TMEM156 PLCXD3 VWC2 JDP2 NDNF MS4A7 SBK1 RXFP1 MLLT1 FBXO22 MRPS25 ELMO2 IGSF10 CNOT2 TCERG1 SERINC5 PARP6 CRISPLD1 DRAM1 ZNF397 STAT5B ZNF365 HCN4 SAMD5 FGF2 HECW1 KCMF1 RSBN1L LEMD2 CCNT2 PDE3A PBX3 RAP2C CALCRL GABRB1 DYRK3 PRKACB EPB41L1 CDH2 HSP90B1 PLXNA2 NDST1 FTO LRP12
